Paper: PMC2335306
Gene lists read by software from the paper's tables and supplementary files (Rummagene). Names were converted to human gene symbols, whatever the organism studied; row order is not kept.

Column: 1471-2105-9-87.nxml--GATA3_and
Caption: two or more genes of interest. The results are shown in Tables 7 and **8**  Shortest Path between CA12 and other Genes in the Top 22 Pathways (without overlap with Nitrogen Metabolism pathway)ESR1 (in pathway cluster)EGFRIL6STCOX7cIGF1RYESACTIN1PRKXVAV3ABATHMGCLSSH3TARSADCY9BBOX1PDXKUQCRHB3GNT6DAZAP2
Genes (25): PDXK, ATP7B, UQCRH, ACACB, NDUFA9, SSH3, ACTN1, CFLAR, ESR1, ABAT, GFRA1, IFNAR1, VAV3, IGF1, B3GNT6, STC2, IL6ST, IKBKB, BBOX1, MYCL, DAZAP2, TARS1, LYN, HMGCL, EGFR

Column: 1471-2105-9-87.nxml--CA12_and
Genes (16): TARS1, IGF1R, B3GNT6, PDXK, DAZAP2, VAV3, EGFR, ABAT, UQCRH, HMGCL, ESR1, ADCY9, IL6ST, PRKX, BBOX1, SSH3
